Paper: PMC11057626
Source: Rummagene, which extracts columns of genes from supplementary tables. Genes are given as human symbols even where the study used another organism, and not in the table's order.

Column: KCBT_A_2345977_SM5376.csv--Table_S3_Biomarkers_of_MOICS1_and_MOICS2
Genes (198): MAGEC2, GPRC6A, AHSG, HEPACAM2, GATA4, KRTAP5-8, MAGEA4, DMRT2, POU2AF2, CRHBP, HP, NR4A1, GJB6, CYP4A22, CILP2, CILP, TMEM213, SLC1A6, CDH7, ATP6V1B1, GPR87, PRSS22, FDCSP, CYP4A11, CALCA, PAK5, PAGE5, OXGR1, SAA2-SAA4, FEZF1, CFTR, PAGE4, RDH12, AGR2, CWH43, CA4, IGLL1, NIPAL4, NKX2-2, SAA1, HHATL, IVL, LBP, CT45A10, LPA, KLK1, FOXI1, SAA4, CASP14, REN, TNNT3, KERA, RHCG, PSG5, ATP6V1G3, TRIM72, DBX2, UGT1A10, ERVV-2, CLVS2, ADAM2, IGFBP1, CIDEC, NR5A1, PAX9, C1QL2, LHX3, PAEP, TMPRSS4, DHDH, NKX2-3, IGF2BP3, IL20RB, MAGEB2, ISL1, GRP, HSD11B2, APOA4, VGLL2, INPP5J, UGT2A1, VSTM2B, SCN4A, SBSN, SLC4A1, DNTT, GOLGA6L2, AMER2, SIGLECL1, GSTA3, MAGEB1, S100G, SPACA1, FGA, FABP4, MAGEA11, MAGEC3, HPR, LCE1C, LUZP2, KRT13, C14orf180, SPOCK3, KCNE5, F2, UNC5D, MUCL1, TRPM3, MMP13, REG3G, TMEM132C, SFRP5, FOSB, PDIA2, PAPPA2, TNNT1, PASD1, SSX1, TMEM174, TF, FOXI2, KRT20, CGA, PRSS38, ROS1, LRRTM1, CRYAA, PLG, SFTPB, SCGN, IQSEC3, IL1R2, BSND, CNMD, SLC24A2, SLC7A13, OLFM4, EPYC, SLC22A12, SAA2, SLC22A6, ATP6V0D2, C4BPA, SPANXN3, CACNA1B, BPIFB2, FBN3, OR4C6, CD300LG, SLC26A7, ADAM7, BAAT, HMGA2, H2BW2, ANGPTL8, MOG, DMRT3, CA10, PLA2G4F, CLDN8, ERP27, CHRNA4, ASCL4, CT45A1, SP9, SNTG1, WFDC5, CLCNKB, ANTXRL, AGTR1, NKX6-1, CES5A, VTN, MAGEA6, PAGE2, EDN3, BARX1, DQX1, SLC6A19, CLNK, KCNK17, CDH18, AMER3, NEUROD4, FOXB1, TMPRSS11E, SOHLH1, MUC20, RORB, SLC22A24, ZIC2, PI3, HS6ST3, CRP, ATP6V0A4, TRIM50, OTX1, CCKAR

Column: KCBT_A_2345977_SM5375.csv--Unnamed_19
Genes (40): ROS1, KCTD8, ROBO2, ABCA12, NXPH2, ALCAM, ELOVL6, DENND4A, CYP2B6, LRRC8D, VGLL4, MEGF10, HESX1, WWP1, SEC63, DENND2C, GBE1, MAP3K4, GAREM1, DOCK4, DPF3, RNF17, ROBO1, RGS17, ZNF385D, ADCK1, CSMD1, ZNF695, ZNF177, HBB, CHCHD3, GFRA2, OR5H1, MIS18BP1, CCSER2, PBRM1, CCSER1, MAPK10, POU1F1, SPDYE6
